Paper: PMC11466269
Source: Rummagene, which extracts columns of genes from supplementary tables. Genes are given as human symbols even where the study used another organism, and not in the table's order.

Column: supplementary_table_1.pdf-0-PLIN2_A2_E42
Genes (46): ABCD1, ABHD4, C3, CERK, CHMP7, COL26A1, CRAT, CRTC1, CTTNBP2NL, DBT, DMD, EIF3A, FAM76A, GALNT10, IL11, IMPACT, LIMD2, LMAN2L, MAD2L1, MPV17L2, MTHFSD, MTX3, NKX3-1, NMT1, NSD1, PCYT1B, PHF19, PHYKPL, PRMT1, QDPR, RALGDS, RAPGEF6, RLIM, RPL24, RPS14, SIDT2, SLC38A1, SLX1A, SNX27, STX17, TESK1, TRMT61A, TTC39B, VPS4A, ZNF148, ZNF276

Column: supplementary_table_1.pdf-0-CYREN
Genes (46): ABI2, ACADVL, AKR1D1, ASAH2B, CCNE2, CCNG2, CD68, CDC37L1, CHD4, CLCN3, DEF8, DNAJB12, E2F5, EAF1, EIF2S2, EMP2, EP400, FLOT2, GNPAT, GRTP1, INO80, INTS8, KIAA0319L, LSM14B, METTL16, NCSTN, NFYA, NINJ1, POLR2L, PSMD11, RABEPK, RDH10, RNF14, SIRT1, SLC30A1, SMPD4, SNAP29, SYNCRIP, TAF10, TRAPPC8, TUFT1, TVP23A, USP21, WWC3, ZHX2, ZMAT3

Column: supplementary_table_1.pdf-0-PDCD5
Genes (46): AAGAB, ABCE1, ARIH2, BBIP1, BICRAL, BRK1, CAGE1, CASP6, CITED2, COX7B, CYB5A, DCP1A, ENSA, FBXO46, GTF3C2, IDS, IL6ST, LSM8, MIEF1, MKLN1, MT1E, NFYC, OTULIN, PABPC4, PDCD4, PHF6, POLDIP3, POLR2F, POM121C, PTPN14, RNF208, RPIA, RPL18A, RPL38, SEPTIN1, SFT2D1, SLC17A5, SLC35B3, TMEM250, TTLL3, TXNIP, UBAC2, UBE2D4, VIL1, XBP1, ZBTB10

Column: supplementary_table_1.pdf-0-BTG2
Genes (46): ABRAXAS1, ANKH, AP2S1, AP3B2, BBS5, BUD31, CDC42BPB, DPY19L4, DTD1, ENAH, FKBP1B, GGA3, GNPDA1, GORASP2, KIF1C, LATS1, LMBR1L, METTL14, NFAT5, NXF1, OTX1, PBX4, PECAM1, PGK1, PLPBP, PSMF1, PUS7, RAB40B, RBM38, RFC5, RIOX2, RPL27, SLC25A23, SLC2A4RG, STK16, STXBP5, THBS1, TK2, TNRC6B, TPD52, TSPAN6, UBE2D1, UBE4A, VMA12, ZFP2, ZNF367

Column: supplementary_table_1.pdf-0-LRRC40
Genes (46): AGAP1, APLP2, B4GALT4, CBX3, CDC42EP1, CINP, COXFA4, CSNK2A1, DGAT2, DYM, EIF4G3, FAM171A1, FNIP2, GALNT1, GOLGA3, HSPD1, ING1, ITPRID2, KRT8, LRFN3, LYPLAL1, MAPK8IP3, MRAS, MRPL19, MTM1, N4BP2L2, PHF3, PPARG, PRKAB2, PSMB2, PSMD4, RNF170, RNF19B, ROCK1, S100PBP, SMIM14, SOAT1, SPMIP2, TAF5, TDRP, TM9SF3, TMEFF1, TMEM267, TUT4, ZC3H14, ZNF428

Column: supplementary_table_1.pdf-0-CD74
Genes (29): ACBD3, CALCOCO2, CAP1, CCN1, CSTB, DNMT3A, DTNA, EZR, FAM193A, FUT8, IGFBP1, IL6R, LYRM4, MAGT1, NUDCD2, PLEKHA1, PPM1A, RAB3GAP1, RCOR1, RHPN2, RMP64, RP2, RRAGC, SMURF2, SNX17, SPARC, THRB, TIMM23B, UBE2W
